Paper: PMC9644161
Source: Rummagene, which extracts columns of genes from supplementary tables. Genes are given as human symbols even where the study used another organism, and not in the table's order.

Column: DataSheet_1.docx-2-Name_of_cytokine
Caption: containing 4’,6’-diamidino-2-phenylindole (DAPI) (Abcam). Details on the primary and secondary antibodies are listed in **Supplementary Table 1**  Click here for additional data file
Genes (15): CCL2, CCL5, CCL7, CCL8, CSF3, CXCL9, IL10, IL13, IL15, IL2, IL3, IL5, IL6, IL7, TNF

Column: DataSheet_1.docx-3-Genes
Caption: containing 4’,6’-diamidino-2-phenylindole (DAPI) (Abcam). Details on the primary and secondary antibodies are listed in **Supplementary Table 1**  Click here for additional data file
Genes (13): ADA, BLNK, CCL17, CCR6, CD19, CD40, CD44, LYN, NFKB1, RASGRP3, STAT3, SYK, TNF
